Gene lists read by software from the paper's tables and supplementary files (Rummagene). Names were converted to human gene symbols, whatever the organism studied; row order is not kept.

Genes (9): CYP2E1, DNMT3B, FDXR, FSTL1, IGLL1, MYO1B, REC8, SLC24A3, TSPAN13
Column: 41375_2022_1662_MOESM2_ESM.xlsx-Supplementary_Table_4-Supplementary_Table_4_The_unpaired_IPRP_signature_coefficients_in_multivariate_Cox_regression_model
Caption: signature for AML patients, we used 5 AML cohorts, that contained a total of **1**  Supplementary Tables

Genes (6): CASP3, ELANE, IL18, NLRP1, PLCG1, TP53
Column: 41375_2022_1662_MOESM2_ESM.xlsx-Supplementary_Table_5-Supplementary_Table_5_The_pyroptosis-only_signature_coefficients_in_in_multivariate_Cox_regression_model
Caption: signature for AML patients, we used 5 AML cohorts, that contained a total of **1**  Supplementary Tables

Paper: PMC9522598
